Paper: PMC10138820
Gene lists read by software from the paper's tables and supplementary files (Rummagene). Names were converted to human gene symbols, whatever the organism studied; row order is not kept.

Column: pone.0283470.s002.docx-0-gene_ID
Caption: Two factor characteristics of 73 pro-inflammatory cytokines of the MIS-C*.* Multisystem inflammatory syndrome in children, MIS-C.(DOCX)  Click here for additional data file
Genes (31): CXCL10, CCL20, TNF, CCL28, TGFA, IL6, CD274, IFNG, CCL23, IL18, MMP1, OSM, TNFSF14, CCL19, CCL2, IL7, CSF1, VEGFA, CXCL9, IL17A, LIFR, CD8A, CXCL8, TNFRSF11B, S100A12, CCL7, HGF, CX3CL1, IL10, CDCP1, CCL8

Column: pone.0283470.s002.docx-1-gene_ID
Caption: Two factor characteristics of 73 pro-inflammatory cytokines of the MIS-C*.* Multisystem inflammatory syndrome in children, MIS-C.(DOCX)  Click here for additional data file
Genes (30): IL12B, STAMBP, SULT1A1, KITLG, CD40, CD244, CCL13, CXCL5, CXCL1, CXCL11, CCL25, CD5, TNFRSF9, ADA, DNER, TNFSF12, TNFSF11, AXIN1, CD6, LTA, TNFSF10, NTF3, IL10RA, IL10RB, SIRT2, CST5, FGF19, CXCL6, MMP10, CCL11

Column: pone.0283470.s001.docx-0-gene_ID
Caption: Two factor characteristics of 129 druggable kinases.* chr, chromosome; ** A, adenine; T, thymine; *** FL, full-length; bp, base pair.(DOCX)  Click here for additional data file
Genes (45): CDKL3, PSKH1, PNCK, ALPK2, CDKL1, CSNK1G1, DYRK4, CDK15, CDK17, CAMKK1, PRKACG, FASTK, CDKL4, HIPK4, BCKDK, CSNK1G2, DYRK2, TK2, CDK10, ERN2, CSNK1G3, ADCK5, DGKH, ITPK1, CSNK2A2, PRKAG1, GK2, CDK18, PRKAB1, CAMK1D, COQ8B, CDK14, ITPKA, DYRK1B, PSKH2, DYRK3, CDKL2, CLK3, EEF2K, ALPK3, PRKACB, PHKA1, CAMK1G, CAMKV, CLK4

Column: pone.0283470.s001.docx-1-gene_ID
Caption: Two factor characteristics of 129 druggable kinases.* chr, chromosome; ** A, adenine; T, thymine; *** FL, full-length; bp, base pair.(DOCX)  Click here for additional data file
Genes (45): MAP3K10, PAK6, PIK3C2G, PIP5K1B, NRBP2, NEK11, PRP4K, CDC42BPB, LTK, MAPK15, PANK3, CDC42BPG, PRKCQ, NRK, PKMYT1, PIK3C2B, PAK3, PI4KA, MAST4, NEK6, MAST2, MKNK2, PIP4K2C, PHKG1, LRRK1, SCYL3, MARK4, NEK5, TP53RK, PRKRA, MAPK4, PKN3, PLK5, MAP3K14, PDIK1L, NEK7, LMTK3, NIM1K, NEK4, PAK5, PIP5K1A, SCYL1, RPS6KC1, MAST3, NEK10

Column: pone.0283470.s001.docx-2-gene_ID
Caption: Two factor characteristics of 129 druggable kinases.* chr, chromosome; ** A, adenine; T, thymine; *** FL, full-length; bp, base pair.(DOCX)  Click here for additional data file
Genes (38): PRAG1, RIOK3, TTBK1, TSSK4, TSSK1B, TBCK, RIOK1, UCK1, STK32B, TSSK6, WEE2, SBK3, SCYL2, TTBK2, STK3, STK40, TESK2, SBK2, TPK1, STK31, STK32A, STK32C, STK33, RSKR, UCK2, PXK, STK36, STK38L, STKLD1, RPS6KL1, VRK2, SRPK3, TSSK3, WNK2, STK17A, POMK, TLK1, TLK2
